Gene lists read by software from the paper's tables and supplementary files (Rummagene). Names were converted to human gene symbols, whatever the organism studied; row order is not kept.

Genes (8): ANXA10, HDAC1, MTA1, SNAI1, SNAI2, TWIST1, ZEB1, ZNF281
Column: jhc-10-553.nxml--Gene
Caption: Kit (Takara, Dalian, China). The RT-qPCR primers for the detected genes are shown in **Table 2**  Primers Used for RT-qPCR ReactionZNF281ANXA1018SE-cadherinN-cadherinSNAIL1SLUGVIMENTINZEB1TWISTHDAC1MTA1

Paper: PMC10083037
